Source: Rummagene, which extracts columns of genes from supplementary tables. Genes are given as human symbols even where the study used another organism, and not in the table's order.

Genes (22): ABCG5, ADM, ANXA1, ANXA2, APOA1, APOA5, APOB, COL4A2, CXCL12, DUSP1, DUSP6, F2, FN1, GBP1, GBP2, HGD, IRF7, KNG1, MSN, PAPSS2, PLG, RDH16
Column: v1.xml-Table_1-KD

Genes (20): APOC2, APOF, ASIC2, AZGP1, CFB, COL1A1, CXCL12, F2, FN1, HGD, LDLR, LUM, MTMR11, NCOR2, NGRN, OAS2, RDH16, RIF1, SLIT3, STAT3
Column: v1.xml-Table_2-KD

Genes (20): ANXA3, CCL18, COL1A1, COL4A2, CXCL10, CXCL12, DUSP1, DUSP6, F2, GBP1, GBP2, HGD, LOXL2, LUM, MSN, MTMR11, SHC1, SLC2A3, SLIT3, STAT3
Column: v1.xml-Table_3-KD; v1.xml-Table_4-KD; v1.xml-Table_5-KD

Paper: PMC5576868
